Paper: PMC12058867
Gene lists read by software from the paper's tables and supplementary files (Rummagene). Names were converted to human gene symbols, whatever the organism studied; row order is not kept.

Column: 11418_2024_Article_1871.nxml-Table_2-Substrate
Genes (8): FOXO3 LDHB PDX1 ACAT1 CPS1 PML TRIM21 GOT1

Column: 11418_2024_Article_1871.nxml-Table_3-Substrate
Genes (19): IMPDH1 GLS PKM IDH2 MAVS SDHA SOD1 ALDH2 SOD2 OPTN SHMT2 HADHA OGDH PDHA1 SUN2 LDHA CS ACOX1 ACADVL

Column: 11418_2024_Article_1871.nxml-Table_4-Substrate
Genes (5): DDX3X TKT GAPDH GSTP1 SDHA
